Paper: PMC11825521
Gene lists read by software from the paper's tables and supplementary files (Rummagene). Names were converted to human gene symbols, whatever the organism studied; row order is not kept.

Column: fncom-19-1506869.nxml-Table_3-Channel
Genes (6): C3 C4A CD4 F3 SLC10A4 SLC25A5
